Source: Rummagene, which extracts columns of genes from supplementary tables. Genes are given as human symbols even where the study used another organism, and not in the table's order.

Genes (18): VASN F9 MBL2 LBP SERPINA10 SERPINA5 C2 LCAT KNG1 PI16 AFM C1S CFD C9 SHBG TTN MST1 B2M
Column: supp_M110.000554_Plasma_Proteomics_in_Acute_Renal_Rejection_Final.docx-1-Gene_Symbol
Caption: Supplemental Data

Paper: PMC2938106
